Paper: PMC12653879
Source: Rummagene, which extracts columns of genes from supplementary tables. Genes are given as human symbols even where the study used another organism, and not in the table's order.

Column: ijms-26-11208.nxml-Table_2-Gene_Name
Genes (10): AKAP12, RACK1, TNXB, SCNN1A, PDE8A, CDH7, SORCS2, NOP56, CACNB4, TIAM1
